Gene lists read by software from the paper's tables and supplementary files (Rummagene). Names were converted to human gene symbols, whatever the organism studied; row order is not kept.

Genes (128): ABCB4, ABCC8, ADIPOQ, AGRP, AIP, AKT2, ALMS1, ANKRD26, AQP7, ARL6, ARMC5, BBS1, BBS2, BBS4, BDNF, BLK, CAPN10, CCDC28B, CDC73, CDK5, CEP19, CETP, CFAP418, CLMP, CPT1C, CREBBP, CRLF1, CYP19A1, CYP21A2, DYRK1B, EIF2AK3, ERCC4, ESR1, F5, FOXO1, FTO, GCGR, GCK, GHR, GNAS, GNB3, H6PD, HACE1, HCRT, HNF1A, HNF1B, HNF4A, HS6ST1, HSD11B1, HTR2A, HTT, IFT27, IGF2, IKBKB, IL1B, IL6, INPPL1, IRS1, IRS2, KCNJ5, KIF11, KMT2D, LEP, LEPR, LIPC, LIPE, LMF1, LPL, MAGEL2, MAN1B1, MAPK8IP1, MC3R, MC4R, MFN2, MKKS, MMACHC, MSTN, MTTP, MYT1L, NDN, NEUROD1, NFKB1, NR0B2, NR3C1, NTRK2, PAX4, PCBD1, PCSK1, PDX1, PIK3CA, PIK3R1, PLIN1, PNPLA2, POLD1, POLG, POMC, PON1, PPARG, PPARGC1B, PPP1R3A, PRKACA, PRKAR1A, PTEN, RAI1, RRM2B, SDC3, SERPINE1, SETD2, SIM1, SLC10A2, SLC2A2, SLC3A1, SLC4A1, SLC6A4, SLN, SNRPN, SPG11, TH, THRB, TLR5, TNFRSF11B, TRAPPC9, TTR, TWIST1, TYMP, UBE3A, UCP3, WFS1
Column: 41467_2020_20087_MOESM11_ESM.xlsx-Supplementary_Data_8B-Body_Mass_Disorder_genes
Caption: S-LDSC. We determined that the non-coding annotations retained the bulk of the overall signals (**8**)  Supplementary Dataset 8

Genes (1121): A1CF, AAK1, ABCB10, ABCC11, ABCG4, ABHD12, ABHD6, ABI3, ABI3BP, ABL1, ACAA1, ACTB, ACTR10, ACTR1A, ACTR2, ACTR3, ADAM10, ADAT2, ADAT3, ADRB2, AGFG1, AGO1, AGO2, AGO3, AGO4, AGT, AGTR1, AIMP1, AIMP2, AIPL1, AJUBA, AKAP9, AKT1, AKT2, AKT3, ALB, ALCAM, AMPH, ANAPC1, ANAPC10, ANAPC11, ANAPC2, ANAPC4, ANAPC5, ANAPC7, ANG, ANKRD49, ANO10, AP1M1, AP2A1, AP2A2, AP2B1, AP2M1, AP2S1, AP3B1, APC, APELA, APOA1, APOA2, APOB, APOBEC1, APOBEC2, APOBEC3A, APOBEC3B, APOBEC3C, APOBEC3H, APOBEC4, APP, APPL2, AQP10, AQP12A, AQP6, AQP8, ARF1, ARF4, ARG1, ARHGEF7, ARID5B, ARL9, ARPC1A, ARPC2, ARPC3, ARPC4, ARPC5, ARRB1, ARRB2, ASH1L, ASPHD1, ATF2, ATG7, ATM, ATPAF1, ATPAF2, ATXN10, AURKA, AURKB, AVP, AXIN1, AZGP1, B2M, B4GALNT2, BCAP29, BCAR1, BCL2L11, BDNF, BFAR, BFSP1, BFSP2, BIN1, BIRC5, BLCAP, BRAF, BRCA1, BRINP1, BSND, BTRC, BUB1, BUB1B, BUB3, C3, C3AR1, C3orf38, CA8, CALML5, CAPZA1, CARM1, CASP3, CASP8, CAV1, CBFB, CBL, CBLB, CCDC136, CCDC174, CCDC40, CCIN, CCL4, CCNA1, CCNA2, CCNB1, CCND1, CCNE1, CCNH, CCT2, CCT3, CCT4, CCT5, CCT6A, CCT7, CCT8, CD14, CD200, CD200R1, CD248, CD27, CD320, CD36, CD3D, CD3G, CD4, CD44, CD47, CD59, CD6, CD70, CDC16, CDC20, CDC23, CDC26, CDC27, CDC37, CDC42, CDC5L, CDCP1, CDH1, CDH2, CDK1, CDK2, CDK5, CDKN1A, CDKN1B, CDKN2A, CDYL, CEACAM8, CEBPB, CEP120, CEP290, CFTR, CGREF1, CGRRF1, CHEK1, CHRM2, CHUK, CISD1, CISD3, CKAP4, CKAP5, CLCA1, CLCA2, CLCA4, CLCN7, CLCNKA, CLCNKB, CLEC2A, CLEC2B, CLEC2D, CLIC3, CLIC4, CLIC5, CLTA, CLTB, CLTC, CLTCL1, COPB1, COPS5, CORO1B, CORO1C, CPA4, CPAP, CREB1, CREBBP, CRK, CSF2, CSK, CSNK1A1, CSNK1D, CSNK1E, CSPP1, CSRP1, CSTPP1, CTNNA1, CTNNB1, CTNND1, CTNS, CTSD, CTSZ, CTTN, CUL1, CXCL1, CXCL12, CXCL8, CXCR4, CYB561, CYFIP1, CYLC2, CYP4F22, DAB2, DAW1, DCTN2, DDHD1, DDHD2, DEFB104A, DEFB104B, DEFB105B, DEFB106B, DNAAF11, DNAJC3, DNAJC6, DNAJC9, DNM1, DNM2, DNM3, DPPA5, DRC1, DRC2, DSN1, DUS4L, DVL1, DVL2, DVL3, DYNC1H1, DYNC1I1, DYNC1I2, DYNC1LI1, DYNC1LI2, DYNLL1, DYNLL2, E2F1, EDAR, EDARADD, EDN1, EEF1E1, EFHC1, EGF, EGFR, EHMT2, EIF4A3, EIF4E, ELAC2, ELANE, EMB, EP300, EPN1, EPN2, EPS15, EPS15L1, ERBB2, ERGIC2, ERGIC3, ESR1, ESR2, ESYT1, ESYT2, ESYT3, EVI2A, EVI2B, EXD2, EXTL1, EXTL3, EZR, F2, F5, FAM110A, FAM110B, FAM110C, FAM149B1, FAM168B, FAM171A2, FAM220A, FBXO38, FBXW11, FCER1G, FCHO1, FCHO2, FGA, FGB, FGF1, FGF2, FGF23, FGG, FMN2, FN1, FNBP1, FNBP1L, FOS, FOXJ1, FOXO1, FOXO3, FPR1, FPR2, FRA10AC1, FRG1, FRG2, FRK, FRRS1, FRS2, FTL, FUCA2, FYN, FZD4, FZR1, GAB1, GAK, GAPVD1, GAS2L1, GDAP1, GDF15, GDF9, GDI2, GFRAL, GGH, GIMAP4, GIMAP5, GIMAP8, GKN2, GLI1, GLI3, GMEB1, GMEB2, GNAI1, GNAI2, GNAI3, GNAO1, GNAZ, GNB1, GNB2, GNB3, GNB4, GNB5, GNG10, GNG11, GNG12, GNG13, GNG2, GNG3, GNG4, GNG5, GNG7, GNG8, GNGT1, GNGT2, GON4L, GPA33, GPR84, GRB2, GRID2, GRID2IP, GSE1, GSK3B, GTF2F1, GTF2IRD2, GTF2IRD2B, GTPBP3, GYPA, GYPB, HCN2, HCN4, HDAC1, HDAC2, HDAC3, HDAC5, HECA, HGF, HGS, HHLA1, HHLA2, HIF1A, HIP1, HIP1R, HLA-DRA, HLA-DRB1, HMG20A, HMGB1, HMGN3, HRAS, HSP90AA1, HSP90AB1, HSP90B1, HSPA1A, HSPA8, HSPB1, HTN1, HTN3, ICOS, IDH1, IGF1, IGF1R, IGF2R, IGFBP3, IGSF6, IKBKB, IL2, IL2RA, IL4, IL6, IL7R, ILF2, INS, IQGAP1, IRF1, IRF3, IRF7, IRS1, IRX2, ITCH, ITGA2B, ITGAM, ITGAV, ITGB1, ITGB2, ITGB3, ITGB3BP, ITSN1, ITSN2, IVNS1ABP, JAK1, JAK2, JAK3, JUN, JUP, KAT2A, KAT2B, KAT5, KCNK3, KCNK9, KDM8, KDR, KHDC1, KHDC3L, KIAA0319, KIF2C, KIN, KLF7, KLRB1, KLRF1, KLRF2, KNG1, KPNB1, KRAS, LAMB1, LAMB2, LAMC1, LAMTOR1, LAMTOR2, LAMTOR3, LAT, LBX1, LCK, LCN1, LDLR, LDLRAP1, LEPROT, LGALS7, LGALS7B, LHX8, LMBR1L, LMNA, LPAR1, LPAR2, LPAR3, LRP2, LRRC49, LRRC8A, LRRC8B, LRRC8C, LRRC8D, LRRC8E, LXN, LYN, LYPD6, LYZ, M6PR, MAD2L1, MAP2K1, MAP2K2, MAP2K4, MAP2K6, MAP3K1, MAP3K7, MAP9, MAPK1, MAPK10, MAPK11, MAPK14, MAPK15, MAPK3, MAPK8, MAPK9, MAPRE1, MARCO, MARVELD2, MARVELD3, MDM2, MED1, MEF2C, MEIG1, MEN1, MET, METTL22, METTL9, MIER1, MIP, MMP9, MMS22L, MOV10, MPC1, MPC2, MPLKIP, MS4A10, MS4A4A, MS4A4E, MS4A6A, MS4A6E, MT1G, MT1H, MT1HL1, MT1M, MTERF4, MTF1, MTO1, MTOR, MYADM, MYC, NALCN, NBN, NCBP1, NCBP2, NCK1, NCLN, NCOA1, NCOA2, NCOA3, NCOR1, NCOR2, NCSTN, NDC80, NECAP1, NECAP2, NEDD8, NEK2, NF1, NFKB1, NFKB2, NFKBIA, NGF, NGFR, NICN1, NIPAL4, NIPSNAP3A, NNAT, NOMO1, NOS2, NOS3, NOTCH1, NOTCH3, NOTCH4, NPM2, NPM3, NPSR1, NR3C1, NRAS, NRG1, NRG2, NSUN4, NUB1, NUDT3, NUF2, NUMA1, NUP107, NUP133, NUP160, NUP37, NUP43, NUP85, OC90, ODF1, OOEP, OPALIN, ORM2, OSTM1, OXNAD1, PACS2, PACSIN1, PACSIN2, PACSIN3, PAFAH1B1, PAK1, PAK2, PAQR8, PCNA, PDGFB, PDGFRB, PDLIM1, PDPK1, PDXDC1, PELP1, PGLYRP3, PGLYRP4, PGR, PHF11, PHF2, PIAS3, PICALM, PIK3C2A, PIK3CA, PIK3CB, PIK3R1, PIK3R2, PIK3R3, PIP, PITX1, PKD1L3, PKD2L1, PLA2G2D, PLA2G3, PLA2G4D, PLA2G5, PLAU, PLCG1, PLD1, PLK1, PLLP, PML, PMP2, PNKD, PODXL2, POLR2A, POLR2B, POLR2C, POLR2D, POLR2E, POLR2F, POLR2G, POLR2H, POLR2I, POLR2J, POLR2K, POLR2L, POU2AF2, POU2AF3, PPARA, PPARG, PPARGC1A, PPBP, PPP1CC, PPP2CA, PPP2CB, PPP2R1A, PPP2R1B, PPP2R5A, PPP2R5B, PPP2R5C, PPP2R5D, PPP2R5E, PRAMEF10, PRAMEF17, PRKACA, PRKACB, PRKACG, PRKAR2A, PRKAR2B, PRKCA, PRKCB, PRKCD, PRKCE, PRKCQ, PRKCZ, PRKD2, PRKD3, PRKDC, PRLH, PRLHR, PRM1, PRM2, PRPSAP1, PRR12, PSEN1, PSMA1, PSMA2, PSMA3, PSMA4, PSMA5, PSMA6, PSMA7, PSMA8, PSMB1, PSMB10, PSMB11, PSMB2, PSMB3, PSMB4, PSMB5, PSMB6, PSMB7, PSMB8, PSMB9, PSMC1, PSMC2, PSMC3, PSMC4, PSMC5, PSMC6, PSMD1, PSMD11, PSMD12, PSMD13, PSMD14, PSMD2, PSMD3, PSMD4, PSMD5, PSMD6, PSMD7, PSMD8, PSMD9, PSME1, PSME2, PSME3, PSME4, PSMF1, PTAFR, PTEN, PTGES3, PTK2, PTK2B, PTMA, PTMS, PTPN11, PTPN6, PURA, PURB, PXN, QSOX1, RAB11A, RAB5A, RAB5B, RAB5C, RABL2A, RABL2B, RAC1, RACGAP1, RAD50, RAF1, RANBP2, RANGAP1, RAP1A, RAP1B, RARA, RASA1, RASD2, RASL10A, RASL11A, RB1, RBBP4, RBBP5, RBFOX1, RBM24, RBX1, RC3H1, RCCD1, REG1A, REG1B, RELA, REPS1, RETN, REXO1, REXO2, RFC2, RFC3, RFC4, RFC5, RFX2, RFX3, RHAG, RHBDF2, RHCE, RHOA, RIPK1, RNASE1, RNH1, ROCK2, RPA1, RPA2, RPL11, RPL13, RPL15, RPL31, RPL5, RPL9, RPLP0, RPS13, RPS14, RPS15, RPS16, RPS18, RPS2, RPS20, RPS27, RPS27A, RPS3, RPS6, RPS6KB1, RPS8, RPSA, RSPH4A, RSPH6A, RSPH9, RUNDC3A, RUNX3, RXRA, S1PR1, SAA1, SCAF1, SCARB2, SCARF2, SCGB3A2, SDC2, SEC13, SERINC5, SERPINA1, SETDB2, SEZ6L2, SFN, SGIP1, SH3GL1, SH3GL2, SH3GL3, SHC1, SHPK, SIRT1, SKOR1, SKP1, SKP2, SLC11A1, SLC13A5, SLC15A5, SLC16A7, SLC18A3, SLC22A1, SLC22A12, SLC25A28, SLC25A37, SLC26A7, SLC27A2, SLC2A8, SLC2A9, SLC30A1, SLC30A4, SLC30A6, SLC35A3, SLC35B1, SLC35B2, SLC35B4, SLC35D1, SLC36A2, SLC39A1, SLC39A4, SLC39A7, SLC4A2, SLC51A, SLC51B, SLC5A12, SLC5A8, SLC6A18, SLC6A19, SLC6A20, SLC6A9, SLC75A1, SLCO5A1, SLURP1, SMAD2, SMAD3, SMAD4, SMAD7, SMARCA4, SMC3, SMPDL3A, SMURF1, SMURF2, SMYD4, SMYD5, SNAP23, SNAP25, SNAP91, SNCA, SNCB, SNW1, SNX18, SNX9, SOCS1, SOCS3, SOHLH1, SOHLH2, SORT1, SOS1, SP1, SPAG16, SPAG17, SPAG4, SPAG6, SPAG7, SPIC, SPICE1, SPIRE1, SPNS3, SPP1, SPRY2, SPTAN1, SPTBN1, SRC, STAM, STAM2, STAT1, STAT3, STAT4, STAT5A, STAT5B, STAT6, STATH, STK35, STON1, STON2, STUB1, SUGCT, SULF1, SULT4A1, SUMO1, SYK, SYNJ1, SYNJ2, SYT1, SYT11, SYT2, SYT8, SYT9, TAB2, TACR1, TATDN2, TBC1D3, TBC1D32, TBL1XR1, TBX4, TCN2, TCP1, TERT, TF, TFDP1, TFRC, TGFB1, TGFB3, TGFBR1, TGFBR2, TGOLN2, THAP11, THAP4, THAP7, THBS1, TLE3, TLN1, TLR4, TM2D1, TM2D2, TMC1, TMEM147, TMEM176A, TMEM176B, TMEM214, TMEM50A, TMEM70, TMIE, TNF, TNFRSF1B, TNP1, TNP2, TNRC6A, TNRC6B, TNRC6C, TOLLIP, TOM1, TONSL, TP53, TP73, TPGS1, TPGS2, TPRN, TPST1, TPST2, TRAF2, TRAF6, TRIM21, TRIM25, TRIP10, TRIT1, TRMT10C, TRMU, TSG101, TTLL1, TUBA4A, TUBB, TUBB4B, TUBG1, TXNDC5, UBA52, UBB, UBC, UBE2C, UBE2D1, UBE2D2, UBE2D3, UBE2E1, UBE2I, UBE2L6, UBE2M, UBE2N, UBE2V1, UBE3A, UBR4, UMOD, UNC79, UNC80, UNK, UPK1A, UPK1B, UPK2, UPK3A, UPK3B, UQCC1, UQCC2, USP32, VAMP2, VAMP3, VAMP4, VAMP8, VAV1, VCL, VCP, VEGFA, VHL, VWF, WASL, WBP1, WBP2, WDR37, WDR81, WDR91, WNT5A, WWP1, XIRP1, XPO1, YES1, YIF1A, YIPF2, YIPF3, YIPF4, YIPF5, YWHAB, YWHAE, YWHAG, YWHAH, YWHAQ, YWHAZ, YY1, YY1AP1, ZAR1, ZBTB7B, ZMYND10, ZNF280A, ZNF280B, ZNF32, ZNF654, ZNF91
Column: 41467_2020_20087_MOESM11_ESM.xlsx-Supplementary_Data_8B-STRING_900cutoff
Caption: S-LDSC. We determined that the non-coding annotations retained the bulk of the overall signals (**8**)  Supplementary Dataset 8

Genes (1704): AAK1, ABCE1, ABI1, ABL1, ACAA1, ACLY, ACOX1, ACTA1, ACTB, ACTG1, ACTL6A, ACTN1, ACTN2, ACTN4, ACTR10, ACTR1A, ACTR2, ACTR3, ADAM10, ADAM17, ADAM8, ADCY1, ADCY2, ADCY3, ADCY4, ADCY5, ADCY6, ADCY7, ADCY8, ADCY9, ADIPOQ, ADRB2, AFP, AGA, AGFG1, AGO1, AGO2, AGO3, AGO4, AGT, AGTR1, AHSG, AJUBA, AKAP9, AKT1, AKT2, AKT3, ALB, ALDOA, ALYREF, AMPH, ANAPC1, ANAPC10, ANAPC11, ANAPC13, ANAPC15, ANAPC16, ANAPC2, ANAPC4, ANAPC5, ANAPC7, ANXA1, ANXA2, AP1B1, AP1M1, AP2A1, AP2A2, AP2B1, AP2M1, AP2S1, AP3B1, APC, APOA1, APOA2, APOA5, APOB, APOE, APP, AQR, ARCN1, AREL1, ARF1, ARF4, ARF5, ARF6, ARFGAP1, ARFGAP3, ARG1, ARHGEF1, ARHGEF7, ARID1A, ARIH2, ARPC1A, ARPC2, ARPC3, ARPC4, ARPC5, ARRB1, ARRB2, ARSA, ASB1, ASB10, ASB13, ASB14, ASB15, ASB16, ASB17, ASB18, ASB2, ASB4, ASB5, ASB6, ASB7, ASB8, ASH2L, ATF2, ATF4, ATG7, ATM, ATP6V0C, ATP6V1D, ATR, AURKA, AURKB, AVP, AXIN1, B2M, B9D2, BARD1, BCAR1, BCAS2, BCL2, BCL2L1, BCL2L11, BCL6, BCR, BDKRB1, BDKRB2, BDNF, BECN1, BIN1, BIRC2, BIRC3, BIRC5, BLM, BMP4, BMS1, BOP1, BORA, BPI, BRAF, BRCA1, BRCA2, BTBD1, BTBD6, BTRC, BUB1, BUB1B, BUB3, BYSL, C3, C3AR1, CALM1, CALU, CAMK2A, CAMK2B, CAMK2D, CAP1, CAPZA1, CAPZA2, CAPZB, CARM1, CASC3, CASP1, CASP3, CASP6, CASP8, CASP9, CASR, CAT, CAV1, CBFB, CBL, CBLB, CCL11, CCL2, CCL4, CCL5, CCNA1, CCNA2, CCNB1, CCNB2, CCND1, CCND2, CCNE1, CCNE2, CCNF, CCNH, CCR2, CCR5, CCT2, CCT3, CCT4, CCT5, CCT6A, CCT6B, CCT7, CCT8, CD14, CD19, CD28, CD33, CD36, CD3D, CD3G, CD4, CD40, CD44, CD47, CD53, CD59, CD80, CD86, CDC16, CDC20, CDC23, CDC25A, CDC25C, CDC26, CDC27, CDC34, CDC37, CDC40, CDC42, CDC5L, CDC6, CDC73, CDCA8, CDH1, CDH2, CDK1, CDK2, CDK4, CDK5, CDK6, CDK7, CDK8, CDK9, CDKN1A, CDKN1B, CDKN2A, CDT1, CEACAM1, CEACAM8, CEBPA, CEBPB, CENPA, CENPC, CENPE, CENPF, CENPH, CENPM, CENPN, CENPU, CEP290, CFTR, CHEK1, CHEK2, CHRM1, CHRM2, CHUK, CKAP4, CKAP5, CKS1B, CLASP1, CLIP1, CLTA, CLTB, CLTC, CLTCL1, CLU, COPA, COPB1, COPB2, COPE, COPG1, COPG2, COPS2, COPS3, COPS4, COPS5, COPS6, COPS7A, COPS7B, COPS8, CP, CPAP, CPSF1, CPSF2, CPSF3, CPSF4, CREB1, CREBBP, CRK, CRKL, CSF1, CSF2, CSK, CSNK1A1, CSNK1D, CSNK1E, CSNK2A1, CST3, CSTF1, CSTF3, CTBP1, CTLA4, CTNNA1, CTNNB1, CTNNBL1, CTNND1, CTSA, CTSC, CTSD, CTSG, CTSZ, CTTN, CUL1, CUL2, CUL3, CUL4A, CUL5, CUL7, CWC15, CWC22, CXCL1, CXCL10, CXCL12, CXCL2, CXCL8, CXCR2, CXCR4, CYBA, CYCS, CYFIP1, DAB2, DAXX, DCAF13, DCTN1, DCTN2, DCTN3, DCTN5, DCTN6, DCUN1D1, DDB1, DDB2, DDOST, DDX41, DDX49, DDX5, DECR1, DET1, DHX15, DHX38, DHX9, DLG4, DNAJC3, DNAJC5, DNAJC6, DNM1, DNM2, DNM3, DNMT1, DOCK4, DRD2, DSN1, DTL, DTX3L, DUT, DVL1, DVL2, DVL3, DYNC1H1, DYNC1I1, DYNC1I2, DYNC1LI1, DYNC1LI2, DYNLL1, DYNLL2, DZIP3, E2F1, EDN1, EDNRA, EEF1A1, EEF1G, EEF2, EFTUD2, EGF, EGFR, EGLN1, EGR1, EHHADH, EHMT2, EIF2AK2, EIF2S1, EIF3A, EIF3B, EIF3E, EIF3G, EIF3I, EIF4A1, EIF4A3, EIF4E, EIF4EBP1, EIF4G1, EIF5B, ELANE, ELAVL1, EMG1, EP300, EPAS1, EPHA2, EPHB2, EPN1, EPN2, EPO, EPS15, EPS15L1, ERBB2, ERBB3, ERBB4, ERCC1, ERCC2, ERCC3, ERCC8, ERLIN2, ESPL1, ESR1, ESR2, ESRP1, ETF1, ETS1, EXO1, EXOC2, EXOC4, EXOC7, EXOSC10, EZH2, EZR, F2, F2R, F2RL2, F5, FABP5, FAF2, FANCI, FAS, FAU, FBL, FBN1, FBXL12, FBXL13, FBXL14, FBXL15, FBXL16, FBXL18, FBXL19, FBXL20, FBXL22, FBXL3, FBXL4, FBXL5, FBXL7, FBXL8, FBXO10, FBXO11, FBXO15, FBXO17, FBXO2, FBXO21, FBXO22, FBXO27, FBXO30, FBXO31, FBXO32, FBXO4, FBXO40, FBXO41, FBXO44, FBXO6, FBXO7, FBXO9, FBXW10, FBXW11, FBXW12, FBXW2, FBXW4, FBXW5, FBXW7, FBXW8, FBXW9, FCER1G, FCGR1A, FCHO1, FCHO2, FGA, FGB, FGF1, FGF10, FGF19, FGF2, FGF23, FGF3, FGF4, FGF6, FGF7, FGF9, FGFR1, FGFR2, FGFR3, FGFR4, FGG, FGR, FIP1L1, FKBP4, FN1, FNBP1, FNBP1L, FOS, FOXM1, FOXO1, FOXO3, FPR1, FPR2, FRK, FRS2, FTH1, FTL, FUCA1, FUCA2, FUS, FXR1, FYN, FZD4, FZD5, FZR1, GAA, GAB1, GAK, GAN, GAPDH, GAPVD1, GAS6, GATA3, GBF1, GCA, GCG, GDI2, GGH, GJA1, GLB1, GLI1, GLI2, GLI3, GLMN, GNA11, GNA13, GNA14, GNA15, GNAI1, GNAI2, GNAI3, GNAO1, GNAQ, GNAS, GNAZ, GNB1, GNB2, GNB3, GNB4, GNB5, GNG10, GNG11, GNG12, GNG13, GNG2, GNG3, GNG4, GNG5, GNG7, GNG8, GNGT1, GNGT2, GNRH1, GNS, GOLGA2, GPER1, GPR17, GPR84, GPS1, GRB2, GRIA1, GRIN2B, GRN, GSK3B, GTF2A1, GTF2B, GTF2F1, GTF2F2, GTF2H1, GTF2H2, GTF2H3, GTF2H4, GTF2H5, GTSE1, GUSB, HACE1, HCK, HDAC1, HDAC2, HDAC3, HDAC4, HDAC5, HEATR1, HECTD1, HECTD2, HECTD3, HECW2, HERC1, HERC2, HERC3, HERC4, HERC5, HERC6, HEXB, HGF, HGS, HIF1A, HIP1, HIP1R, HLA-A, HLA-DPA1, HLA-DPB1, HLA-DQA1, HLA-DQA2, HLA-DQB1, HLA-DQB2, HLA-DRA, HLA-DRB1, HLA-DRB5, HLA-E, HMGB1, HMMR, HMOX1, HMOX2, HNRNPA1, HNRNPA2B1, HNRNPC, HNRNPD, HNRNPF, HNRNPH1, HNRNPK, HNRNPL, HNRNPM, HNRNPR, HNRNPU, HP, HRAS, HSF1, HSP90AA1, HSP90AB1, HSP90B1, HSPA1A, HSPA2, HSPA4, HSPA5, HSPA8, HSPA9, HSPB1, HSPD1, HTT, ICAM1, IDE, IDH1, IFNB1, IFNG, IGF1, IGF1R, IGF2, IGF2R, IGFBP1, IGFBP3, IGFBP7, IKBKB, IL10, IL13, IL1B, IL2, IL2RA, IL2RB, IL4, IL6, IL7R, ILF2, ILK, IMP3, IMP4, IMPDH1, INCENP, INS, INSR, IQGAP1, IRF1, IRF2, IRF3, IRF4, IRF5, IRF7, IRS1, IRS2, ISG15, IST1, ITCH, ITGA1, ITGA2B, ITGA6, ITGAL, ITGAM, ITGAV, ITGAX, ITGB1, ITGB2, ITGB3, ITGB3BP, ITGB4, ITPR1, ITPR3, ITSN1, ITSN2, JAK1, JAK2, JAK3, JUN, JUP, KALRN, KAT2A, KAT2B, KAT5, KBTBD13, KBTBD6, KBTBD7, KBTBD8, KCNAB2, KCTD6, KCTD7, KDELR1, KDM1A, KDR, KEAP1, KHDRBS1, KIAA0319, KIF11, KIF15, KIF18A, KIF20A, KIF23, KIF2A, KIF2B, KIF2C, KIF5A, KIF5B, KIT, KITLG, KLHL11, KLHL2, KLHL20, KLHL21, KLHL22, KLHL25, KLHL3, KLHL41, KLHL42, KLHL5, KLHL9, KMT2D, KNG1, KNTC1, KPNA2, KPNB1, KRAS, KSR1, KTN1, LAIR1, LAMA1, LAMB1, LAMB2, LAMC1, LAMC2, LAMTOR1, LAMTOR2, LAMTOR3, LAT, LCK, LCN2, LDLR, LDLRAP1, LEF1, LEP, LIG1, LMNA, LMO7, LNX1, LONRF1, LPAR1, LPAR2, LPAR3, LPAR5, LPL, LRP2, LRR1, LRRC41, LRRK2, LRSAM1, LSM2, LSM3, LTN1, LY96, LYN, LYZ, M6PR, MAD1L1, MAD2L1, MAGOH, MAGOHB, MAP2K1, MAP2K2, MAP2K3, MAP2K4, MAP2K6, MAP2K7, MAP3K1, MAP3K14, MAP3K7, MAPK1, MAPK10, MAPK11, MAPK12, MAPK13, MAPK14, MAPK3, MAPK8, MAPK9, MAPRE1, MAPT, MARK3, MAX, MCHR1, MCHR2, MCL1, MCM2, MCM3, MCM4, MCM5, MCM7, MDC1, MDM2, MED1, MEF2C, MEN1, MET, MEX3C, MGAM, MGRN1, MIB2, MIS12, MKRN1, MMP2, MMP9, MNAT1, MNDA, MOV10, MPO, MRPL11, MRPS7, MRTO4, MSH2, MSLN, MTOR, MYB, MYC, MYD88, MYH9, MYLIP, MYO6, MYOD1, NANOG, NAPA, NAPB, NAPRT, NBN, NCAM1, NCBP1, NCBP2, NCK1, NCOA1, NCOA2, NCOA3, NCOA6, NCOR1, NCOR2, NCSTN, NDC80, NDE1, NDEL1, NECAP1, NECAP2, NEDD4, NEDD4L, NEDD8, NEK2, NF1, NFATC1, NFATC2, NFKB1, NFKB2, NFKBIA, NFKBIB, NGF, NGFR, NME1, NME7, NMS, NMU, NMUR1, NMUR2, NOC4L, NOL6, NOP56, NOP58, NOS2, NOS3, NOTCH1, NOTCH2, NOTCH3, NOTCH4, NPC2, NPM1, NPS, NPSR1, NPY, NR3C1, NRAS, NRG1, NRG2, NSF, NTRK1, NTRK2, NUCLEOLIN, NUDC, NUDT21, NUF2, NUMA1, NUMB, NUP107, NUP133, NUP153, NUP155, NUP160, NUP210, NUP214, NUP37, NUP43, NUP62, NUP85, NUP93, OLR1, OPRM1, OPTN, ORC1, ORM1, ORM2, P4HB, PA2G4, PABPC1, PACSIN1, PACSIN2, PACSIN3, PAFAH1B1, PAK1, PAK2, PAK4, PAPSS1, PARD6A, PARP1, PAX6, PCBP1, PCBP2, PCF11, PCNA, PCNT, PCSK9, PDCD11, PDGFB, PDGFRA, PDGFRB, PDIA6, PDPK1, PEBP1, PELP1, PENK, PES1, PF4, PGR, PHF5A, PIAS1, PIAS3, PIAS4, PICALM, PIK3C2A, PIK3CA, PIK3CB, PIK3CD, PIK3CG, PIK3R1, PIK3R2, PIK3R3, PIN1, PJA2, PKM, PLAU, PLAUR, PLCB1, PLCB2, PLCB3, PLCB4, PLCG1, PLCG2, PLD1, PLEC, PLG, PLK1, PLK4, PLRG1, PMCH, PML, PNO1, PNPLA2, POLD1, POLD2, POLE, POLE2, POLE3, POLE4, POLR1A, POLR1B, POLR1C, POLR1E, POLR2A, POLR2B, POLR2C, POLR2D, POLR2E, POLR2F, POLR2G, POLR2H, POLR2I, POLR2J, POLR2K, POLR2L, POMC, POU5F1, PPARA, PPARG, PPARGC1A, PPBP, PPIE, PPP1CA, PPP1CB, PPP1CC, PPP2CA, PPP2CB, PPP2R1A, PPP2R1B, PPP2R2A, PPP2R5A, PPP2R5B, PPP2R5C, PPP2R5D, PPP2R5E, PRDX6, PRKAA1, PRKAA2, PRKACA, PRKACB, PRKACG, PRKAG1, PRKAR1A, PRKAR1B, PRKAR2A, PRKAR2B, PRKCA, PRKCB, PRKCD, PRKCE, PRKCG, PRKCI, PRKCQ, PRKCZ, PRKDC, PRL, PRMT1, PRMT5, PROC, PRPF19, PRPF31, PRPF6, PRPF8, PRTN3, PSAP, PSEN1, PSMA1, PSMA2, PSMA3, PSMA4, PSMA5, PSMA6, PSMA7, PSMA8, PSMB1, PSMB10, PSMB11, PSMB2, PSMB3, PSMB4, PSMB5, PSMB6, PSMB7, PSMB8, PSMB9, PSMC1, PSMC2, PSMC3, PSMC4, PSMC5, PSMC6, PSMD1, PSMD11, PSMD12, PSMD13, PSMD14, PSMD2, PSMD3, PSMD4, PSMD5, PSMD6, PSMD7, PSMD8, PSMD9, PSME1, PSME2, PSME3, PSME4, PSMF1, PTAFR, PTBP1, PTEN, PTGDR, PTGES2, PTGES3, PTGS2, PTH, PTK2, PTK2B, PTK6, PTPN1, PTPN11, PTPN6, PTPRB, PTPRC, PTPRJ, PTTG1, PXN, PYCARD, PYGB, QKI, QSOX1, RAB11A, RAB14, RAB1A, RAB1B, RAB27A, RAB37, RAB44, RAB5A, RAB5B, RAB5C, RAB7A, RAB8A, RAC1, RAC2, RAC3, RACGAP1, RAD21, RAD23A, RAD23B, RAD50, RAD51, RAE1, RAF1, RAN, RANBP2, RANGAP1, RAP1A, RAP1B, RAP2B, RARA, RASA1, RB1, RBBP4, RBBP5, RBBP6, RBBP8, RBCK1, RBL2, RBM8A, RBPJ, RBX1, RCHY1, RCN1, REL, RELA, REPS1, RET, RETN, RFC1, RFC2, RFC3, RFC4, RFC5, RHOA, RHOB, RHOC, RIGI, RING1, RIPK1, RNF111, RNF114, RNF115, RNF123, RNF126, RNF130, RNF138, RNF14, RNF144B, RNF182, RNF19A, RNF19B, RNF2, RNF213, RNF217, RNF220, RNF25, RNF34, RNF4, RNF41, RNF6, RNF7, RNPS1, ROBO1, ROCK1, ROCK2, RPA1, RPA2, RPA3, RPL10A, RPL10L, RPL11, RPL12, RPL13, RPL13A, RPL14, RPL15, RPL17, RPL18, RPL18A, RPL19, RPL21, RPL22, RPL22L1, RPL23, RPL23A, RPL24, RPL26, RPL26L1, RPL27, RPL27A, RPL28, RPL29, RPL3, RPL30, RPL31, RPL32, RPL34, RPL35, RPL35A, RPL36, RPL36AL, RPL37, RPL37A, RPL38, RPL39L, RPL3L, RPL4, RPL5, RPL6, RPL7, RPL7A, RPL8, RPL9, RPLP0, RPLP1, RPLP2, RPP38, RPS10, RPS11, RPS12, RPS13, RPS14, RPS15, RPS15A, RPS16, RPS17, RPS18, RPS19, RPS2, RPS20, RPS21, RPS23, RPS24, RPS25, RPS26, RPS27, RPS27A, RPS27L, RPS28, RPS29, RPS3, RPS3A, RPS5, RPS6, RPS6KB1, RPS6KB2, RPS7, RPS8, RPS9, RPSA, RPTOR, RRM2, RRP9, RSL24D1, RUNX1, RUNX2, RUNX3, RUVBL1, RUVBL2, RXRA, S100A7, S100B, S1PR1, S1PR2, S1PR3, S1PR4, SAA1, SCARB2, SDC1, SDC2, SDC4, SDCBP, SEC13, SEC61A1, SEC61B, SERPINA1, SERPINB3, SERPINC1, SERPINE1, SF1, SF3A1, SF3A2, SF3A3, SF3B1, SF3B2, SF3B3, SF3B5, SFN, SGIP1, SGK1, SH3GL1, SH3GL2, SH3GL3, SH3RF1, SHC1, SHH, SIAH1, SIAH2, SIN3A, SIRT1, SKP1, SKP2, SLC11A1, SLC18A3, SLC27A2, SLC2A3, SLC2A4, SLC2A8, SLU7, SMAD1, SMAD2, SMAD3, SMAD4, SMAD7, SMARCA4, SMARCB1, SMARCC1, SMARCE1, SMC3, SMURF1, SMURF2, SNAI1, SNAI2, SNAP23, SNAP25, SNAP91, SNCA, SND1, SNRNP200, SNRNP40, SNRNP70, SNRPA, SNRPA1, SNRPB, SNRPD1, SNRPD2, SNRPD3, SNRPE, SNRPF, SNRPG, SNRPN, SNW1, SNX18, SNX9, SOCS1, SOCS3, SOD1, SORT1, SOS1, SOX2, SP1, SP100, SPP1, SPRY2, SPSB1, SPSB2, SPSB4, SPTAN1, SPTBN1, SPTBN2, SQSTM1, SRC, SREBF1, SRP54, SRP68, SRRM1, SRRM2, SRRT, SRSF1, SRSF2, SRSF3, SRSF5, SRSF7, SST, STAG1, STAM, STAM2, STAT1, STAT3, STAT4, STAT5A, STAT5B, STAT6, STK11, STK11IP, STOM, STON1, STON2, STUB1, SUFU, SUGP1, SUMO1, SUMO2, SUMO3, SURF4, SUZ12, SYK, SYMPK, SYNJ1, SYNJ2, SYT1, SYT11, SYT2, SYT8, SYT9, TAB1, TAB2, TACR1, TBL1XR1, TBL3, TBP, TBXA2R, TCF7L2, TCP1, TERT, TF, TFDP1, TFRC, TGFA, TGFB1, TGFB2, TGFB3, TGFBR1, TGFBR2, TGOLN2, THBS1, TLE1, TLE3, TLN1, TLR2, TLR3, TLR4, TMED10, TMED2, TNF, TNFRSF1A, TNFRSF1B, TNFSF11, TNRC6A, TNRC6B, TNRC6C, TOLLIP, TOM1, TOP2A, TP53, TP53BP1, TP73, TPR, TPX2, TRAF2, TRAF3, TRAF6, TRAF7, TRAIP, TRAPPC1, TRIM11, TRIM21, TRIM24, TRIM25, TRIM28, TRIM32, TRIM36, TRIM37, TRIM39, TRIM4, TRIM41, TRIM50, TRIM63, TRIM69, TRIM71, TRIM9, TRIO, TRIP10, TRIP12, TRRAP, TSC2, TSG101, TSR1, TTR, TUBA1A, TUBA4A, TUBB, TUBB4A, TUBB4B, TUBG1, TUBGCP2, TUBGCP3, TXN, TXNDC5, U2AF2, UBA3, UBA5, UBA52, UBA6, UBA7, UBAC1, UBB, UBC, UBE2B, UBE2C, UBE2D1, UBE2D2, UBE2D3, UBE2D4, UBE2E1, UBE2E2, UBE2E3, UBE2F, UBE2G1, UBE2G2, UBE2H, UBE2I, UBE2J1, UBE2J2, UBE2K, UBE2L6, UBE2M, UBE2N, UBE2O, UBE2Q1, UBE2Q2, UBE2R2, UBE2S, UBE2U, UBE2V1, UBE2V2, UBE2W, UBE2Z, UBE3A, UBE3B, UBE3C, UBE3D, UBE4A, UBOX5, UBQLN1, UBR1, UBR2, UBR4, UBXN7, UCHL5, UFL1, UNKL, UPF1, USO1, USP39, USP7, USP8, UTP18, VAMP2, VAMP3, VAMP4, VAMP8, VAV1, VAV2, VCAM1, VCAN, VCL, VCP, VDAC1, VEGFA, VHL, VIM, VTN, VWF, WASL, WDR12, WDR18, WDR3, WDR33, WDR36, WDR5, WDTC1, WNT1, WNT3A, WNT5A, WRN, WSB1, WWP1, XAB2, XPO1, XRCC1, XRCC6, YAP1, YBX1, YES1, YKT6, YWHAB, YWHAE, YWHAG, YWHAH, YWHAQ, YWHAZ, YY1, ZBTB16, ZNRF1, ZNRF2, ZW10, ZWINT
Column: 41467_2020_20087_MOESM11_ESM.xlsx-Supplementary_Data_8B-STRING_400cutoff
Caption: S-LDSC. We determined that the non-coding annotations retained the bulk of the overall signals (**8**)  Supplementary Dataset 8

Genes (368): ABCA1, ABCB1, ABCC2, ABCC8, ABCC9, ABL1, ACAA1, ACE, ACHE, ACTN1, ADA, ADH1A, ADORA1, ADORA2A, ADRA1D, ADRA2A, ADRA2B, ADRB1, ADRB2, AGTR1, AKR1C2, ALAD, ALDH2, ALDH3B2, ALK, ALOX5, ALPG, ANXA3, AOC3, APP, ATP1A1, ATP4A, ATP6V1C1, AVPR1A, BCHE, BCL2, BCR, BDKRB2, BMPR2, C1R, C5, CA1, CA2, CACNA1A, CACNA1C, CACNA1E, CACNA1G, CACNA1I, CACNA1S, CACNA2D1, CACNG1, CALCR, CAMLG, CASR, CCKAR, CCKBR, CCR5, CD19, CD2, CD274, CD33, CD3D, CD44, CD52, CD80, CDK4, CFTR, CHD1, CHRM1, CHRM2, CHRM3, CHRM4, CHRNA10, CHRNA2, CHRNA3, CHRNA4, CKM, CLCN2, CNR2, COMT, CPT1A, CRBN, CRHR1, CSF3R, CTLA4, CXCR4, CYP11B1, CYP17A1, CYP19A1, CYP21A2, CYP51A1, DDC, DGAT2, DHFR, DHODH, DIO3, DNMT1, DPEP1, DPP4, DRD1, DRD2, DRD3, DRD5, EDNRA, EGFR, ELANE, EPCAM, EPOR, ERBB2, ESR1, F10, F13B, F2, F2R, F3, F5, F7, FADS1, FBF1, FCER1A, FCER1G, FCGR1A, FDPS, FGA, FGF1, FGFR2, FKBP1A, FLT1, FN1, FOLH1, FSHR, FTL, FXYD2, GABBR1, GABRA1, GABRA2, GABRB1, GABRB2, GABRB3, GCGR, GGCX, GHR, GHRHR, GLP1R, GLP2R, GLRA3, GNRHR, GRIA1, GRIN1, GRIN2B, GRIN2D, GRIN3A, GSR, GSS, GUCY1A2, GUCY2C, HBA1, HBB, HCAR3, HCRTR1, HDAC1, HMGCR, HPD, HRH1, HRH2, HRH3, HSD11B1, HSD3B1, HTR1A, HTR1B, HTR1D, HTR2A, HTR2B, HTR3A, HTR4, IFNAR1, IFNAR2, IFNGR1, IGF1R, IKBKB, IL11RA, IL12B, IL17A, IL1B, IL1R1, IL23A, IL2RA, IL2RB, IL4R, IL5, IL5RA, IL6, IL6R, IMPDH1, INSR, ITGA2B, ITGA4, ITGAL, ITGB3, JAK1, KCNA1, KCNH2, KCNJ1, KCNJ11, KCNK3, KCNMA1, KDR, KEAP1, KIT, KLKB1, KRT2, LEPR, LHCGR, LPL, M6PR, MAP2K1, MB, MC2R, METAP2, MGAM, MME, MMP1, MMP9, MPL, MR1, MRC1, MS4A2, MTNR1A, MTOR, MTR, MTTP, NDUFV3, NOXO1, NPR1, NR1H4, NR3C1, NR3C2, OPRD1, OPRK1, OPRM1, OXTR, P2RY12, P2RY2, PAH, PARP1, PCSK9, PDCD1, PDE10A, PDE3A, PDE4A, PDE4B, PDE4D, PDE5A, PDGFRA, PDGFRB, PDPK1, PDXK, PGR, PIK3CA, PLA2G10, PLA2G1B, PLG, PNLIP, POLB, PPARA, PPARD, PPARG, PRDX5, PRKAA1, PRKAB1, PRKCA, PROC, PROCR, PSMB5, PTGER1, PTGER2, PTGER3, PTGFR, PTGIR, PTGS1, PTGS2, PTH1R, PXDN, RARA, RARG, REN, RFK, ROCK1, RPE65, RRM1, RRM2, RXRA, RXRB, RYR1, S1PR1, SCN10A, SCN1A, SCN5A, SCNN1A, SCNN1G, SCTR, SERPINC1, SERPIND1, SHMT1, SIGMAR1, SLAMF7, SLC12A1, SLC12A3, SLC18A2, SLC1A5, SLC22A12, SLC22A6, SLC25A21, SLC25A4, SLC5A2, SLC5A5, SLC6A1, SLC6A2, SLC6A3, SLC6A4, SMOX, SNAP25, SOAT1, SQLE, SRD5A2, SSTR1, SSTR2, SV2A, SYK, TACR1, TBXA2R, TH, THRA, TLR2, TLR4, TNF, TNFRSF1A, TNFRSF8, TNFSF11, TNFSF13B, TNNI3, TOP1, TOP2A, TPH2, TPK1, TPMT, TPO, TRHR, TRPM8, TRPV1, TSHR, TSPO, TTR, TUBA1A, TUBB, TUBB1, TUBB3, TYMP, TYMS, TYR, UGCG, VAMP2, VDR, VEGFA, VKORC1, VWF, XDH, ZNF160
Column: 41467_2020_20087_MOESM11_ESM.xlsx-Supplementary_Data_8B-FDAdrug_DrugBank
Caption: S-LDSC. We determined that the non-coding annotations retained the bulk of the overall signals (**8**)  Supplementary Dataset 8

Paper: PMC7721881 (part 12 of 81)
